Paper: PMC8263618
Source: Rummagene, which extracts columns of genes from supplementary tables. Genes are given as human symbols even where the study used another organism, and not in the table's order.

Column: 41598_2021_93390_MOESM8_ESM.xlsx-Table_S6-Gene
Caption: suggestive statistical association on chromosome 7 at the PLXNA4 locus (Supplementary Fig. 1–Supplementary Table **6**)  Supplementary Information 8
Genes (15): AFF2, AGPAT3, CEP162, FIBCD1, HNF4G, LRP1B, MECOM, NPY2R, PHACTR4, PLXNA4, PRDM9, SLC2A10, STAT6, TPBG, UNC79

Column: 41598_2021_93390_MOESM9_ESM.xlsx-HetuniqueIndividual11-Gene_refGene
Caption: predicted deleteriousness that could be good candidates responsible for the PE event (Supplementary Table **7**)  Supplementary Information 9
Genes (138): AAR2, ABCA12, ACAN, ACTR3C, ADCK5, ADGRG3, AGRN, AHCTF1, ANGPT2, ANKRD10, ANKRD66, APLP1, APOLD1, ARHGAP11A, ARHGEF10, ATP6V1G3, ATP8B2, ATR, AUTS2, CABIN1, CAPRIN2, CCDC144A, CCDC157, CD81, CEP72, CEP85, CES1, CES5A, CIROZ, CRACR2A, CREG2, CTAG2, CTSF, CTSW, CYLC1, DDX60, DLC1, DLGAP4, DOCK1, DOK7, DPP4, EHD3, ENTR1, EPB41L4A, ERN1, FAM114A1, FAM221B, FBXO2, FDFT1, FIS1, FLNA, FRYL, FSIP2, GBE1, GCN1, GPR68, GRIN2C, GSTO1, H6PD, HEATR1, ITGA2, KAT2B, KIF2B, KLK10, KMT2A, KTI12, LPA, LRTM3, MCM6, METTL25B, MFSD12, MICAL3, MMP1, MMP3, MMS22L, MMUT, MYO18B, NDST3, NOD1, ODF2, OR52E6, OSBP2, OTOG, P3H2, PABPC3, PACSIN2, PAK3, PCDHGB2, PDLIM1, PFAS, PHLDB2, PIGN, PIK3C2B, PLA2G2D, PLEKHG5, PML, PNPLA6, PPIG, PPP6R1, PRDM4, PTCD3, PTDSS2, PTPRT, R3HDM1, RAB11FIP1, RAD9B, RAP1GAP, RASGRF1, SELP, SLC26A2, SLC47A2, SLC4A11, SLC50A1, SMC3, SPATA6, SPMAP2, SRC, SSBP2, SVIL, TAS2R3, TBXT, TCF20, TGFBR3, TMEM44, UNC13D, UPK3B, VIT, VPS4A, VSX1, WASHC2C, YEATS2, ZC3H3, ZNF215, ZNF236, ZNF469, ZNF564, ZNF844, ZSCAN20

Column: 41598_2021_93390_MOESM4_ESM.xlsx-binders_txt-ensg_id; 41598_2021_93390_MOESM4_ESM.xlsx-binders_txt-gene_name
Caption: covalent coupling of 339 Human Protein Atlas (HPA) antibodies, 13 from commercial providers and **2**  Supplementary Information 4
Genes (230): ACKR3, ACOT9, ACVRL1, ADAMTS1, ADGRB3, ADGRE3, ADGRF3, ADRA1D, ALB, AMOTL2, ANO2, APBB2, APOA4, APOLD1, ARHGAP31, ARHGEF17, BAZ2A, BLVRB, C1QB, C1QTNF5, C1orf54, C3, C4A, C4B, C4BPA, C5, C6, C7, C8B, C9, CACNA2D3, CALCA, CALCRL, CALD1, CAV2, CAVIN2, CCDC80, CCL16, CCR1, CD47, CD93, CDH5, CENATAC, CEP112, CETP, CFH, CFHR3, CFHR4, CFHR5, CFI, CLEC14A, CLEC3B, CLNK, CNGB1, COLEC12, COX4I2, CPAMD8, CPS1, CPSF3, CSPG4, CST3, CTTN, CYSLTR2, CZIB, DDX1, DIPK2B, DLC1, DPP9, ECSCR, EFR3A, EML2, ENG, EOGT, EPS15L1, ESAM, ESYT1, ETV6, F12, F5, F8, FABP6, FADS3, FAM124B, FAM193B, FBN1, FBXL20, FGD5, FKBP10, FLI1, FSTL1, FTL, GC, GDPD2, GIMAP4, GIMAP6, GIMAP8, GLMP, GP5, GP6, GPR176, GPX3, GPX8, GSN, HABP2, HAVCR2, HEG1, HHIP, HIPK3, HIVEP1, HOXA9, HP, HRNR, HSPG2, HTR1B, HTRA3, HYAL2, ICAM1, ICAM2, IKZF2, IL10, IL1B, IL33, IL4R, IRF6, ITIH5, KCNT2, KRI1, LAMA2, LDB2, LGALS1, LPL, LRG1, LRP1B, LRRC32, LRRC8E, MAST2, MCAM, MMRN2, MXRA7, MYCT1, NEDD4, NFATC4, NOL9, NRG3, NRP1, NRXN1, NUAK1, ODAD1, OR7C1, PALMD, PCSK7, PDGFB, PDPK1, PHGDH, PLG, PLOD1, PLXND1, PPP5C, PROCR, PROS1, PROZ, PTPRB, PTPRM, PXDC1, PXDN, R3HDM2, RASGRP2, RASIP1, RGS18, ROBO4, ROCK1, S1PR1, SASH1, SCARB1, SELPLG, SERPINA5, SHISA3, SKIL, SLC34A1, SLC38A1, SLC5A3, SLC7A11, SLC7A9, SLIT3, SPARC, SPATA13, SPTBN1, ST13, STC1, STXBP5, STXBP6, SULF1, SVEP1, TANC1, TBXAS1, TCN1, TFF1, TGFBR2, TIMP2, TIMP3, TINAGL1, TM4SF1, TM4SF18, TMEM107, TMEM109, TMEM204, TMEM43, TNMD, TNXB, TP53I3, TP53INP2, TRIM65, TRPC6, TSPAN15, TSPAN4, UBR1, UQCC3, USHBP1, USP34, VAMP5, VCAM1, VCL, VEGFC, VWF, WDR72, WWP2, ZNF391, ZNF471, ZSCAN5B, ZZEF1
